Paper: PMC9582283
Source: Rummagene, which extracts columns of genes from supplementary tables. Genes are given as human symbols even where the study used another organism, and not in the table's order.

Column: Table2.XLSX-附件2-T2D_m5c_exp-wilcoxGene
Caption: Click here for additional data file
Genes (26): TDG, NSUN2, UHRF2, MBD4, NSUN7, NSUN4, UHRF1, TET2, NSUN6, MECP2, DNMT1, SMUG1, NTHL1, NEIL1, MBD3, MBD2, DNMT3A, MBD1, YBX1, DNMT3B, TET3, UNG, ZBTB33, NSUN3, ZBTB4, NSUN5

Column: Table1.XLSX-Supplementary_Table_1_T2D-rela-Unnamed_0
Caption: Click here for additional data file
Genes (58): ZFP36, PPP1R3C, FOS, BTG2, ABCA1, TMSB4X, MYH1, RPS9, CCNI, ENO1, MAOA, TPT1, ALDH2, CRYAB, MYH7, MYL3, COX7A2, NUCB1, RPS4Y1, EEF1A1, EGR1, MGP, MYBPC1, GPX4, RPL30, SHISA2, RPS12, CA3, IGFBP6, NOP53, RPL24, DDIT4L, XIRP1, ACO1, S100A6, S100A10, RPL35A, SLC25A4, NPC2, TMOD4, LPL, CFD, LDHB, ECH1, FGL2, MYOM1, PDK4, S100A4, H3-3A, OAZ1, DCN, H4C3, CD81, SLC16A10, BGN, SMYD1, ALDH9A1, RPS3
